Paper: PMC12048608
Gene lists read by software from the paper's tables and supplementary files (Rummagene). Names were converted to human gene symbols, whatever the organism studied; row order is not kept.

Column: 41431_2024_1722_MOESM2_ESM.docx-0-Symbol_HGNC
Genes (15): ACD, CTC1, DKC1, NAF1, NHP2, NOP10, PARN, POT1, RPA1, RTEL1, STN1, TERT, TINF2, WRAP53, ZCCHC8
